Paper: PMC12667545
Gene lists read by software from the paper's tables and supplementary files (Rummagene). Names were converted to human gene symbols, whatever the organism studied; row order is not kept.

Column: ADVS-12-e03897-s001.docx-0-Gene
Genes (42): H3-3A, RPS15A, TUBB, MAP2, RPL18, CCDC47, NDST4, KRT17, ELAPOR2, YBX1, VRK1, MSN, HMGA1, EXOSC10, TUBA1A, FXR1, IMPDH2, RPL21, NPM1, RPL31, CKAP4, H2BC18, RPL14, RPS27A, EEF1B2, RPL28, RPL38, MCM3, RPS3A, HSPA5, ADGRA2, HNRNPA2B1, RPL23A, HBB, SCEL, OXR1, RPL15, SNRPD3, SFN, SRSF7, SRRT, PHF6

Column: ADVS-12-e03897-s001.docx-0-Gene_1
Genes (44): AGPAT5, DGKZ, DNAJA2, CPSF6, SNRNP200, DNAJB7, GAPDH, SPATS2L, PTN, TFAM, NMNAT1, GTF3C4, GDF15, RSL1D1, TJP1, ZNRD2, TSR1, GATAD2A, GIMAP8, EXOSC6, UQCRQ, UQCRC2, SETD2, SSBP1, FBL, C1orf167, MAP1LC3A, BRIX1, CMAS, COPB1, PWP1, AP2S1, PRPF6, TOP2A, PKM, CLPP, EIF3I, C8orf33, GRWD1, GTPBP4, EXOSC4, SUPT4H1, FARSA, RBBP7

Column: ADVS-12-e03897-s001.docx-0-Gene_2
Genes (46): ARF4, HMGB1, SUPT6H, S100A16, RFC1, GTF2F2, LSM12, MDK, SF3B6, NEMF, RFC5, ANKRD26, DLST, EWSR1, CHRAC1, HTATSF1, DDX6, AGO2, YTHDF2, KTN1, MLEC, NOP56, HS2ST1, COXFA4, EIF3D, DIMT1, ERH, MAGT1, HNRNPH2, KIAA0825, ACTL6A, ACTG2, EXOSC3, SNRPF, YLPM1, COPA, TSLIG3A, RBM34, NOP58, EIF4G2, ALYREF, ETF1, HADHB, RPS27L, DEK, RRBP1

Column: ADVS-12-e03897-s001.docx-0-Gene_3
Genes (45): THRAP3, EIF3G, DYNLL2, HSP90AA1, MRPS23, FABP5, NME4, TRIM9, PES1, SF3A1, MOV10, GTPBP10, MRPS25, DNAJC9, MORC2, CTBP1, RPS28, FAM120C, THYN1, CDC42BPA, KPNA4, PPAN-P2RY11, EIF4A3, RBM3, TMCO1, SMN1, ATP5PD, COPB2, FBXO45, FMR1, DDX23, EIF4E, BRI3BP, RPL7L1, NSUN2, DDX18, PPP1CC, TRIM21, FMNL2, CDC23, SPATS2, MRTO4, MPG, DDX46, ATP5PB

Column: ADVS-12-e03897-s001.docx-2-Gene_symbol
Genes (14): NES, OLIG2, PROM1, POU3F2, YBX1, SOX9, KIFC1, CDCA8, VRK1, SOX2, CEP55, KIF14, NEK2, AURKB
